Paper: PMC7132998
Gene lists read by software from the paper's tables and supplementary files (Rummagene). Names were converted to human gene symbols, whatever the organism studied; row order is not kept.

Column: 12974_2020_Article_1779.nxml--RNA
Caption: Transfection with small interfering RNA (siRNA; **1**)  Primers and parameters of RT-qPCRIba1P2RY12KCNK13HCN1HCN2 N° 1HCN2 N° 2HCN3HCN4KCNQ1KCNQ2KCNQ3KCNQ4KCNQ5iNOSCD206Ki67RPL13aSmall interfering RNA HCN2
Genes (11): HCN3, HCN1, KCNQ1, KCNQ2, KCNK13, KCNQ3, KCNQ4, HCN4, MRC1, KCNQ5, P2RY12
